Gene lists read by software from the paper's tables and supplementary files (Rummagene). Names were converted to human gene symbols, whatever the organism studied; row order is not kept.

Genes (15): SIRT3, HDAC3, HDAC10, HDAC5, SIRT1, HDAC9, HDAC1, HDAC6, HDAC4, SIRT6, SIRT2, HDAC8, HDAC7, HDAC11, HDAC2
Column: main.nxml-Table_1-Enzyme

Paper: PMC10935062
